Paper: PMC5938742
Source: Rummagene, which extracts columns of genes from supplementary tables. Genes are given as human symbols even where the study used another organism, and not in the table's order.

Column: v1.xml-Table_1-Geneinvolved
Genes (12): CNGB3, RPGR, RPE65, RHO, RP2, CHM, NYX, ABCA4, USH2A, KCNV2, MYO7A, PDE6C
